Paper: PMC9693102
Gene lists read by software from the paper's tables and supplementary files (Rummagene). Names were converted to human gene symbols, whatever the organism studied; row order is not kept.

Column: vaccines-10-01963.nxml--Drugs
Genes (5): KRAS, BRAF, EGFR, ERBB2, MET
